Paper: PMC11068025
Source: Rummagene, which extracts columns of genes from supplementary tables. Genes are given as human symbols even where the study used another organism, and not in the table's order.

Column: v319.xml-TABLE_2-Gene_name
Genes (22): ANKH, CLCN7, COL1A1, COL1A2, CTSK, EDA, EVC, FRAS1, FREM2, GJA1, GNAS, GRIP1, IKBKG, OFD1, PHEX, RUNX2, SBDS, SH3BP2, SPECC1L, TBCE, TRPS1, WNT5A
